Paper: PMC11912448
Gene lists read by software from the paper's tables and supplementary files (Rummagene). Names were converted to human gene symbols, whatever the organism studied; row order is not kept.

Column: pnas.2419992122.sapp.pdf-13-Gene
Genes (37): ABCA7, ACOX2, ALS2CL, ATP2C2, CCDC9B, CD36, CFTR, CIROZ, CRB2, CTSC, DAW1, DNAH5, DNAI2, DYSF, EPB41L4A, ERCC2, GDF1, H6PD, HEPHL1, HP, KCNJ12, KEL, MMACHC, MYH6, MYO18B, OTOL1, PCDHB1, PLD1, PPEF2, SLC25A31, TNS1, TRAF2, TRPM2, UNC45B, USP17L7, VPREB3, ZNF844

Column: pnas.2419992122.sapp.pdf-14-Gene
Genes (38): ABCB5, ABCC2, ALDH1L2, ALPI, ANKRD36, ATAD3C, ATIC, ATP13A4, CAPN14, COL21A1, COL6A2, DGCR2, DNAH7, DSTYK, GJA9, HEXA, HFM1, KCNH6, KRT35, KRT72, LEF1, MFGE8, MYO15A, MYO7A, NADSYN1, PAPLN, PCDH15, PCK2, PKD1L1, PKHD1L1, PROC, SCN5A, SLC26A4, SPG11, SVIL, TG, TMPRSS15, TRPM4

Column: pnas.2419992122.sapp.pdf-15-Gene
Genes (38): ABCB11, ABCC12, ADAMTS18, ADAMTSL1, APC, ATP2B4, ATP7B, CACNA1H, COL18A1, COL1A1, COL5A2, COL9A2, CPS1, DNAH3, DNAH9, ECE2, FBN3, HKDC1, LAMA1, MYBPC3, MYH11, MYH4, MYO1A, MYO7B, NOTCH1, NRP2, OBSCN, OTOG, PIEZO1, PTCH1, SCN7A, THBS3, TMPRSS9, TNC, USH2A, VWA8, ZFHX3, ZNFX1

Column: pnas.2419992122.sapp.pdf-16-Gene
Genes (38): ACACB, ADGRV1, CACNA1A, CACNA1B, CACNA1G, COL4A1, COL5A1, COL7A1, DNAH10, DNAH11, DST, DYNC2H1, FBN2, FLNB, HMCN1, HSPG2, KCNH3, LAMA2, LRP1, LRP1B, LRP5, MACF1, MYH1, MYH3, MYH8, NEB, OTOF, PLEC, RYR1, RYR2, RYR3, SCN10A, STAB1, SYNE1, TENM4, TTN, UBR4, VWF

Column: pnas.2419992122.sd02.xlsx-Dataset_S2_-_RGs-Unnamed_8
Genes (948): AAAS, AADACL2, AARS2, AASDH, ABCA10, ABCA13, ABCA3, ABCA5, ABCA7, ABCA8, ABCB1, ABCB10, ABCB11, ABCB4, ABCB5, ABCC11, ABCC12, ABCC2, ABCC3, ABCC6, ABCG4, ABCG5, ABHD17B, ABHD18, ABHD3, ACACB, ACAD10, ACAD11, ACAD9, ACADS, ACADSB, ACCS, ACE, ACLY, ACOX2, ACSF3, ACSM2B, ACTR1B, ACY3, ADAM2, ADAMTS18, ADAMTSL1, ADCY3, ADGRB3, ADGRE2, ADGRG6, ADGRV1, ADI1, ADIPOQ, AEBP1, AFG2A, AFG2B, AGAP2, AGBL4, AGL, AGTPBP1, AIFM2, AK5, AK9, ALDH1L2, ALDH3A1, ALKBH1, ALPI, ALPK2, ALS2CL, AMY2A, ANGPTL3, ANK2, ANKEF1, ANKK1, ANKRD36, ANKS3, AOX1, APC, APCDD1, APLP2, ARFGAP3, ARHGAP31, ARHGEF10, ARHGEF38, ARHGEF40, ARHGEF7, ARSB, ARSG, ASB8, ASIC1, ATAD3C, ATG13, ATG2B, ATIC, ATM, ATP10D, ATP11A, ATP13A4, ATP13A5, ATP1A4, ATP2A1, ATP2B4, ATP2C2, ATP7B, ATP8B3, ATXN1, AURKC, AXDND1, BAG4, BAZ1A, BBS1, BBS10, BCHE, BCO1, BCO2, BEST1, BICC1, BIN1, BIRC6, BLK, BLMH, BMP8B, BOC, BPIFB3, BRCA1, BRCA2, BTNL9, C7orf25, CACNA1A, CACNA1B, CACNA1G, CACNA1H, CACNA1S, CAD, CADPS2, CAMK1, CAMSAP3, CAMTA2, CANX, CAPN13, CAPN14, CAPN5, CAPN9, CAPNS1, CASQ2, CCDC154, CCDC18, CCDC30, CCDC39, CCDC42, CCDC86, CCDC9, CCDC9B, CCKBR, CCR5, CD36, CDAN1, CDC6, CDK11A, CDT1, CELA1, CELSR3, CEP152, CEP164, CEP76, CERCAM, CETN1, CFAP119, CFAP410, CFAP44, CFAP47, CFAP99, CFTR, CHAF1A, CHAT, CHD7, CHD8, CHRNA10, CHRNG, CIMIP2B, CIROZ, CLASP1, CLCF1, CLCN1, CLCN2, CLCN7, CLDN17, CLDN23, CLPB, CLPSL1, CLSTN1, CLTCL1, CMTM5, CNBD2, CNGA3, CNGA4, CNTN1, CNTN6, CNTNAP5, COBLL1, COL17A1, COL18A1, COL19A1, COL1A1, COL1A2, COL21A1, COL22A1, COL23A1, COL25A1, COL27A1, COL28A1, COL4A1, COL4A2, COL4A4, COL5A1, COL5A2, COL6A2, COL6A3, COL6A5, COL7A1, COL9A2, COLGALT1, CPEB2, CPLANE1, CPNE3, CPO, CPS1, CPXM1, CR1, CR2, CRB2, CROCC, CROT, CRTAC1, CRYBG1, CRYBG3, CSMD2, CSMD3, CTBP2, CTSC, CTU2, CUTC, CYP17A1, CYP2D6, CYP4B1, DAPK2, DAW1, DBH, DCAF4, DCHS1, DCLRE1C, DDI1, DDOST, DDX10, DENND11, DENND2B, DGCR2, DHRS1, DHRS7C, DHX37, DIDO1, DIS3, DLG5, DMBT1, DMWD, DNAAF1, DNAH10, DNAH11, DNAH14, DNAH17, DNAH2, DNAH3, DNAH5, DNAH7, DNAH8, DNAH9, DNAI2, DNAJB8, DNHD1, DNPEP, DOK7, DPP3, DPP4, DPP7, DPY19L2, DPYD, DPYS, DSP, DST, DSTYK, DTX4, DYNC2H1, DYSF, ECE2, ECPAS, EFNA4, EID2B, EIF2B5, EIF4ENIF1, ENPP2, ENTREP1, EPB41, EPB41L4A, EPB41L5, EPHA1, EPS8L1, ERBB3, ERCC2, ERCC6L2, ERMARD, ESR2, ESRRA, EVC, EVX1, EXOSC10, EYA2, F11, F5, FAHD2B, FAM151B, FANCA, FARP2, FAT1, FAT2, FBN2, FBN3, FBXO40, FBXO7, FCER2, FCSK, FEM1A, FFAR1, FGD2, FHIP1A, FLNB, FLT4, FLYWCH1, FOXC1, FOXF2, FOXI1, FOXK2, FOXO3, FRMD4B, FSIP1, FUBP3, FUT2, FZD1, GAA, GABRP, GABRR1, GALNT5, GATAD2B, GBP6, GBP7, GCAT, GCDH, GCFC2, GDAP1L1, GDF1, GFAP, GFM1, GIPR, GJA10, GJA9, GJB2, GJB3, GJC2, GJD4, GLT8D1, GMPPA, GMPPB, GNA14, GNE, GOLGA2, GOLGA6L6, GORASP1, GPAT3, GPI, GPLD1, GPNMB, GPR151, GRIK1, GRM2, GRM6, GRM7, GZMA, H6PD, HABP2, HACL2, HAGH, HAO2, HDAC7, HEATR4, HEATR6, HEPHL1, HERC2, HEXA, HFM1, HHATL, HKDC1, HMCN1, HNRNPAB, HOXB4, HOXC10, HOXD12, HOXD4, HP, HSD17B13, HSPG2, HTRA3, IARS2, ICA1L, IDUA, IFT140, IGFN1, IGSF10, IKBKE, INPP5B, INPP5D, INTS10, INTS14, IPO8, IRS2, ITGA3, ITGA6, ITGB1BP1, ITIH1, ITIH3, ITPR2, ITPR3, JAG2, JAK3, JMJD7-PLA2G4B, JMY, JPH2, KAT6B, KATNAL2, KCNA10, KCNA3, KCNH3, KCNH6, KCNJ12, KCNN3, KCNQ1, KCNV2, KCTD19, KEL, KIAA1549, KIAA1586, KIF15, KIF1B, KIF26B, KIF9, KIR2DL1, KIRREL2, KIRREL3, KLC4, KLHDC1, KLK14, KMO, KMT2C, KMT2E, KMT5A, KRABD2, KRT12, KRT16, KRT2, KRT23, KRT3, KRT32, KRT33B, KRT35, KRT40, KRT6B, KRT6C, KRT71, KRT72, KRT76, KRT77, KRT9, KRTAP5-9, KYNU, LACTB2, LAMA1, LAMA2, LAMA5, LAMC1, LAMC3, LCP2, LEF1, LENG8, LETM2, LIAS, LIMCH1, LIN7A, LMTK1, LMX1B, LPGAT1, LPL, LRP1, LRP1B, LRP5, LRRC42, LRRIQ1, LRTM2, LYZL4, LZTR1, MACF1, MAMDC4, MAN2B2, MAP2K2, MAP3K15, MAP3K21, MAP3K9, MASP1, MBTPS1, MBTPS2, MCCC1, MCPH1, MEF2D, MEGF6, MEIOSIN, MEP1B, METTL17, METTL26, MFGE8, MFN1, MGAM, MICU1, MINK1, MLH1, MMACHC, MMADHC, MME, MMP21, MOCS1, MOG, MPDZ, MPZL2, MRC1, MSH6, MSR1, MT1HL1, MTHFSD, MTMR10, MTMR11, MTMR3, MTRF1, MUC16, MYBPC3, MYH1, MYH10, MYH11, MYH13, MYH14, MYH2, MYH3, MYH4, MYH6, MYH7B, MYH8, MYL10, MYO10, MYO15A, MYO18A, MYO18B, MYO1A, MYO1F, MYO3B, MYO7A, MYO7B, NADSYN1, NALCN, NALF1, NBR1, NDOR1, NDRG2, NDST2, NDUFAF5, NDUFS1, NEB, NELL1, NF1, NIBAN2, NID1, NINL, NIPSNAP2, NMRK1, NMUR2, NNT, NOB1, NOS3, NOTCH1, NPAS1, NPEPL1, NPFFR1, NPFFR2, NPHP3, NPHP4, NR1D2, NR1I3, NRAP, NRP2, NSD1, NTRK3, NUDT19, NUMA1, NWD1, OBSCN, ODAD2, OLFML1, OLFML2B, OR10K1, OR2AG2, OR2F2, OR2T10, OR2T27, OR52N2, OR52N5, OR5AC2, OR5H2, OR5I1, OR5J2, OR8H3, ORC3, OSTF1, OTOF, OTOG, OTOGL, OTOL1, OTOP3, OVCH1, PAFAH2, PAPLN, PATE1, PAX1, PAX2, PAX3, PAX4, PAX5, PAX8, PCDH12, PCDH15, PCDHA4, PCDHA9, PCDHB1, PCDHB3, PCK2, PCM1, PCSK4, PDE1A, PDE4C, PDHA2, PDK4, PDZRN3, PEPD, PER1, PEX5, PGC, PGK1, PGK2, PHACTR3, PHKB, PHOSPHO1, PIEZO1, PIEZO2, PIGN, PIGR, PIK3CG, PIP5K1C, PIPOX, PITPNM2, PKD1L1, PKHD1, PKHD1L1, PKP2, PLA2G4A, PLCG2, PLD1, PLEC, PLEKHG1, PLEKHG4, PLEKHH1, PLPP5, PM20D1, PMS1, PNKD, PNPT1, PODN, POLD1, POMGNT1, POR, PPARG, PPEF2, PPM1J, PPM1M, PPP2R1B, PRKCH, PRKN, PROC, PRRG3, PRSS1, PRSS12, PRSS50, PSD3, PSEN2, PSG5, PSG6, PSG9, PSMB10, PTCH1, PTCHD3, PTPN13, PTPRQ, PTPRU, PVALB, PXMP2, PYGL, PYROXD2, QPCTL, RAB26, RABEPK, RABGAP1, RAD51D, RAMP3, RAPGEF4, RARA, RASAL1, RASSF9, RBL2, RDH12, RDH16, RELN, RFT1, RGS11, RHBDF1, RIPOR3, RIPPLY3, RLN1, RNASEL, RNF212, RNF34, ROBO3, ROS1, RP1L1, RPAP1, RPUSD1, RRP9, RSAD2, RSPH6A, RSPO2, RYR1, RYR2, RYR3, SACK1D, SACS, SCN10A, SCN11A, SCN1A, SCN3A, SCN5A, SCN7A, SCNN1A, SCRN2, SDK2, SDR39U1, SECISBP2L, SEMA5A, SEPTIN10, SEPTIN14, SERPINB4, SGSM3, SH2D3C, SH3TC1, SHC1, SHISA3, SIGLEC14, SIPA1L2, SIPA1L3, SIRT4, SLC12A6, SLC24A2, SLC25A21, SLC25A31, SLC25A32, SLC25A46, SLC26A1, SLC26A4, SLC26A7, SLC26A9, SLC28A1, SLC29A2, SLC29A3, SLC38A12, SLC3A1, SLC45A2, SLC4A2, SLC4A4, SLC4A5, SLC52A3, SLC5A9, SLC61A1, SLC6A5, SLIT3, SNX27, SOX9, SPATA21, SPECC1, SPG11, SPINK14, SPINK8, SPNS3, SPTB, SPTBN5, SRCIN1, SRMS, SSBP4, STAB1, STAB2, STAMBP, STBD1, STK11IP, STK40, STOML3, STOX2, SULF1, SULT2B1, SVIL, SYNDIG1, SYNE1, SYNJ1, SYNM, TAS1R2, TBCK, TBX2, TBX4, TBXAS1, TCAP, TCF7, TCF7L1, TCIRG1, TEKT3, TENM1, TENM2, TENM3, TENM4, TEX14, TEX15, TFAP2D, TFB1M, TG, TGFB1I1, TGM3, TH, THAP2, THAP3, THBS3, THTPA, TJP2, TK2, TKTL2, TLR1, TMC4, TMEM134, TMEM232, TMEM82, TMEM87A, TMEM91, TMPRSS15, TMPRSS5, TMPRSS9, TNC, TNK1, TNNT1, TNS1, TNS2, TOGARAM2, TONSL, TP73, TPCN2, TRAF2, TRAPPC9, TRIB3, TRIM47, TRIM72, TRPM2, TRPM4, TRPM5, TRPM7, TRPS1, TSC2, TSFM, TSHR, TSPYL1, TSSK4, TTLL10, TTLL6, TTN, TYW1, UBR4, UGT1A8, UGT2A1, UMODL1, UNC13B, UNC13D, UNC45B, UNC5B, USH2A, USP17L7, USP44, USP45, USP54, VAV1, VIPR1, VIT, VPREB3, VPS13D, VPS4A, VSX2, VWA5B1, VWA7, VWA8, VWF, WDR41, WDR64, WDR87, WFDC3, WFS1, WIPI2, WWP1, XPC, XPNPEP3, XPO7, XRCC1, YBX3, ZACN, ZC3H14, ZFHX2, ZFHX3, ZIC2, ZMYND8, ZNF276, ZNF354C, ZNF429, ZNF433, ZNF587, ZNF764, ZNF790, ZNF83, ZNF844, ZNFX1, ZP1

Column: pnas.2419992122.sd03.xlsx-Dataset_S3_-_known_CHD_genes-Dataset_S3_List_of_known_human_recessive_CHD_genes
Genes (108): ADAMTS10, ADAMTSL2, ANKS6, ATIC, ATP6V1A, B3GALT6, B3GAT3, B3GLCT, BBS2, C2CD3, CCDC174, CCDC39, CCDC40, CEP57, CFAP298, CFAP53, CHST14, CHST3, COL1A2, CTU2, DDX11, DHCR7, DNAAF1, DNAAF11, DNAAF19, DNAAF2, DNAAF3, DNAAF4, DNAAF5, DNAH11, DNAH5, DNAH9, DNAI1, DNAI2, DNAL1, DOCK6, DSE, DYNC2H1, DYNC2LI1, ESCO2, EVC, EVC2, FIG4, FTO, G6PC3, GALNS, GDF1, GJA1, GPC6, HAAO, HOXA1, HPGD, HYLS1, INTU, INVS, IRX5, KIF7, KYNU, LRP2, LRRC56, LTBP3, LTBP4, LZTR1, MEGF8, MGP, MKKS, MKS1, MMP21, MYH6, NADSYN1, NEK1, NEK8, NKX2-6, NME8, NPHP3, NPHP4, ODAD1, ODAD2, ODAD3, ODAD4, PDGFRA, PEX2, PIGL, PIGN, PKD1L1, PLD1, RAB23, RBM8A, SH3PXD2B, SMG9, SMN1, SMPD4, SPAG1, STRA6, TALDO1, TGDS, THOC6, TKT, TMEM260, TMEM94, TRIP4, TXNL4A, VPS33A, WASHC5, WDPCP, WDR35, XYLT2, ZMYND10
